Paper: PMC9637623
Source: Rummagene, which extracts columns of genes from supplementary tables. Genes are given as human symbols even where the study used another organism, and not in the table's order.

Column: Table2.XLSX-Sheet1-Unnamed_1
Caption: Click here for additional data file
Genes (28): CD40, PDCD1, VSIR, PRF1, HLA-E, ITM2C, CD1A, IFNG, CXCL10, CLEC4C, IDO1, B2M, CCL16, BTLA, DDX4, CD4, GPR146, CMA1, IL12RB2, PMCH, CCL5, EVI2B, KLRC1, CD8A, CCL17, CD83, CD2, BACH2

Column: Table2.XLSX-Sheet1-Unnamed_2
Caption: Click here for additional data file
Genes (26): GZMA, CD58, CD19, CXCR3, CD274, VSIR, SELP, IFIT1, LAIR2, TPO, PLAT, CXCL13, BANK1, HLA-A, LAG3, CD226, CD68, CD38, LAMP3, TMPRSS6, HSD17B11, CD1E, KLRF1, CCL22, TBX21, MS4A2

Column: Table2.XLSX-Sheet1-Unnamed_3
Caption: Click here for additional data file
Genes (23): CD160, CD27, BLK, CCL1, CCND1, IFIT2, HLA-C, LGALS9, TPSAB1, TGFBR2, CD8B, CXCR5, THEMIS2, CD70, GZMB, CTSC, CLEC5A, KDM6B, AHR, SMAD2, CD209, CTLA4, TAP1

Column: Table2.XLSX-Sheet1-Unnamed_4
Caption: Click here for additional data file
Genes (18): CD244, STAT4, PDCD1LG2, CXCL10, CCL13, ICOSLG, TNFRSF9, CYBB, IFIT3, IL3RA, MEGF9, CXCR6, CXCL2, BTLA, LGMN, GLYR1, CD28, LAPTM4B

Column: Table2.XLSX-Sheet1-Unnamed_5
Caption: Click here for additional data file
Genes (16): TFRC, SLAMF1, CD40LG, GATA3, CD274, MNDA, ICOS, CXCL13, NECTIN3, CCL14, PLAUR, CD38, HLA-DQB1, IRF7, FUCA1, CD79A

Column: Table2.XLSX-Sheet1-Unnamed_6
Caption: Click here for additional data file
Genes (17): CXCL9, TNFSF14, HLA-DQB2, GPNMB, ISG20, RNF145, TGFBR3, CD79B, CTLA4, F5, CD80, IRF8, IL12RB2, AIM2, IL26, ICOS, NLRP12

Column: Table2.XLSX-Sheet1-Unnamed_7
Caption: Click here for additional data file
Genes (16): FCRL1, HAVCR2, GNLY, PADI4, HLA-DQA2, LILRA4, SLAMF1, HS3ST2, PDCD1LG2, TNFSF15, NETO2, TIGIT, LTA, MX1, MMP7, IL11RA

Column: Table2.XLSX-Sheet1-Unnamed_8
Caption: Click here for additional data file
Genes (16): TNFRSF18, LGMN, LAG3, GZMB, PHEX, TIGIT, CSF2, CCL11, KLRD1, ICAM1, MX2, TNFSF18, ADAT2, FCRL3, HLA-DQA1, SELL

Column: Table2.XLSX-Sheet1-Unnamed_9
Caption: Click here for additional data file
Genes (15): IFNG, HLA-A, MX2, IRF4, TNFSF4, CHST2, LAIR1, TNFRSF25, HVCN1, PLD4, CD70, RSAD2, MMP9, IL4I1, TRANK1

Column: Table2.XLSX-Sheet1-Unnamed_10
Caption: Click here for additional data file
Genes (14): TNFSF8, CTLA4, TM4SF19, TIGIT, TNFSF9, PRKCQ, HLA-DMA, TNFSF10, TNFRSF4, PTCRA, IL12A, CXCL9, RALGPS2, IL33

Column: Table2.XLSX-Sheet1-Unnamed_11
Caption: Click here for additional data file
Genes (9): FCRL5, TNFRSF8, ANXA1, NFE2L3, CXCL12, TNFSF9, IL12B, HLA-DOB, ICOSLG

Column: Table2.XLSX-Sheet1-Unnamed_12
Caption: Click here for additional data file
Genes (8): KIR3DL1, SIRPG, LIMA1, TNFRSF9, TLR2, IRF1, HLA-DRB1, CXCL10

Column: Table2.XLSX-Sheet1-Unnamed_13
Caption: Click here for additional data file
Genes (8): HFE, PLA2G2D, PRF1, BMPER, LPXN, IL1R2, TNFSF14, CD86

Column: Table2.XLSX-Sheet1-Unnamed_14
Caption: Click here for additional data file
Genes (7): ITGA2, IL2RG, HLA-B, ICOS, BMP8A, STAT1, PDCD1

Column: Table2.XLSX-Sheet1-Unnamed_15
Caption: Click here for additional data file
Genes (7): CXCL11, MX1, TBX21, HLA-DRB5, LAIR1, HSDL2, CCL5

Column: Table2.XLSX-Sheet1-Unnamed_16
Caption: Click here for additional data file
Genes (6): IL21R, LCK, HMOX1, TNFRSF8, HTATIP2, HLA-DOA

Column: Table2.XLSX-Sheet1-Unnamed_17
Caption: Click here for additional data file
Genes (6): TRAF3IP3, CD276, TNFSF15, HLA-DPB1, IL17B, FKBP1A

Column: Table2.XLSX-Sheet1-Unnamed_18
Caption: Click here for additional data file
Genes (6): TIGIT, TNFRSF9, TNFRSF14, TIRAP, HLA-DRA, CD86

Column: Table2.XLSX-Sheet1-Unnamed_19
Caption: Click here for additional data file
Genes (5): MAL, ILF2, IDO2, IL33, CCR8

Column: Table2.XLSX-Sheet1-Unnamed_20
Caption: Click here for additional data file
Genes (5): CD276, CX3CR1, LTA, LILRB1, PTGES

Column: Table2.XLSX-Sheet1-Unnamed_21
Caption: Click here for additional data file
Genes (6): SLC35F2, DOK2, CD40, TNFRSF12A, HLA-F, CCR8

Column: Table2.XLSX-Sheet1-Unnamed_22
Caption: Click here for additional data file
Genes (6): CD6, TNFSF12, SCARB1, TNFRSF4, IL21R, HLA-G

Column: Table2.XLSX-Sheet1-Unnamed_23
Caption: Click here for additional data file
Genes (6): TNFSF14, HLA-DMB, CSF3, PAG1, CD14, AHCYL1

Column: Table2.XLSX-Sheet1-Unnamed_24
Caption: Click here for additional data file
Genes (6): TNFSF4, HLA-DPA1, SOCS2, HHLA2, BLNK, LAX1

Column: Table2.XLSX-Sheet1-Unnamed_25
Caption: Click here for additional data file
Genes (5): ETV7, IFIT3, BMP3, CD244, PLEK

Column: Table2.XLSX-Sheet1-Unnamed_26
Caption: Click here for additional data file
Genes (5): CD274, RETNLB, PIK3CD, BCL2L1, CX3CL1

Column: Table2.XLSX-Sheet1-Unnamed_27
Caption: Click here for additional data file
Genes (5): HAVCR2, RRAGB, SLAMF1, IFIT2, BMP5

Column: Table2.XLSX-Sheet1-Unnamed_28
Caption: Click here for additional data file
Genes (5): CXCR2, ISG15, XCL1, CD27, ACSL4

Column: Table2.XLSX-Sheet1-Unnamed_29
Caption: Click here for additional data file
Genes (5): OAS2, BTLA, GPR171, TNFRSF10D, CHRNA6

Column: Table2.XLSX-Sheet1-Unnamed_30
Caption: Click here for additional data file
Genes (5): BATF, BMP2, XCL2, LGALS9, REL

Column: Table2.XLSX-Sheet1-Unnamed_31
Caption: Click here for additional data file
Genes (5): OAS3, TMIGD2, TBX21, LAX1, CXCL14

Column: Table2.XLSX-Sheet1-Unnamed_32
Caption: Click here for additional data file
Genes (5): ADPRH, CD28, CD2, CCL28, CD44

Column: Table2.XLSX-Sheet1-Unnamed_33
Caption: Click here for additional data file
Genes (5): CD48, CD53, CXCL3, PPARG, TNFRSF4

Column: Table2.XLSX-Sheet1-Unnamed_34
Caption: Click here for additional data file
Genes (5): BMP6, TNFRSF25, KLHL6, ANKRD10, BST2

Column: Table2.XLSX-Sheet1-Unnamed_35
Caption: Click here for additional data file
Genes (5): CD40LG, CD274, CCL21, OAS1, SLAMF6

Column: Table2.XLSX-Sheet1-Unnamed_36
Caption: Click here for additional data file
Genes (5): CD40, NOX1, CASP1, CXCL9, ADORA2A

Column: Table2.XLSX-Sheet1-Unnamed_37
Caption: Click here for additional data file
Genes (5): VTCN1, SIT1, CCL23, PLA2G2A, LY75

Column: Table2.XLSX-Sheet1-Unnamed_38
Caption: Click here for additional data file
Genes (5): NPTN, IL6, IFIT1, CD160, TNFRSF4

Column: Table2.XLSX-Sheet1-Unnamed_39
Caption: Click here for additional data file
Genes (5): CD44, IFITM3, SSTR3, TNFRSF18, CD79A

Column: Table2.XLSX-Sheet1-Unnamed_40
Caption: Click here for additional data file
Genes (5): TNFSF18, IL1RN, CD247, GRSF1, IL17RD

Column: Table4.XLSX-diffgene-gene
Caption: Click here for additional data file
Genes (420): CCDC196, SFTPC, TET1, OGN, CLDN2, SCGB3A1, SH2D5, H2AC7, FOXM1, PTPRN, KCNH5, KIF14, RNASE1, MDGA2, WIF1, FOXL2, CDH12, HMGCS2, CYP2A7, PRR20G, NEFM, NKAIN1, FSD1, ELAVL3, H2BC9, MAGEC1, H4C3, ANLN, BRIP1, ITLN1, NDC80, PRR11, CDH2, SCML2, TRPA1, PITX3, OR2AG2, OLIG2, DNASE2B, SACK1F, LPA, FNDC9, GPR52, TMEM178B, ATAD5, H3C7, CST5, FLG, CLTRN, ERVV-1, KCNJ9, L1CAM, EPHA6, ZIC5, ZNF727, BOLL, HELLS, GARIN1B, FOLR1, CHRNA9, MMP12, ASPM, ASXL3, ADAMTS19, CIP2A, RSPO1, OVOL3, CENPF, FAT2, TMPRSS11A, SLC13A2, GRM4, E2F7, FBXO40, LRRTM2, BEND4, NKX6-1, HOXD11, UNC80, KIF4A, H3C13, KNL1, CLDN20, BEST3, PEBP4, HOXA9, H2AC16, H2AC14, SLC16A11, KCNG3, ADAMTS20, DIAPH3, AKAP12, C16orf89, C1QTNF9, PRDM13, CDC25A, ELANE, ERVMER34-1, MAS1L, C4orf50, SP8, CT55, HMGA2, OGDHL, RAB39A, ACOD1, TPX2, NWD2, KIF5C, KIF18B, TEX15, C10orf105, PRMT8, GPC2, ZNF483, MYOC, KCNG1, H4C5, H2BC17, DLX2, FBN2, C17orf78, MGAT5B, H4C4, PLA2G1B, ZNF732, ERCC6L, ANKRD36, CHRDL2, DLX1, UNC13A, AQP2, ANKRD36C, H1-5, PI15, LIN28A, MUC3A, EXO1, H3C12, SKA1, H2AC11, RIMS2, TMEM59L, IFIT1B, GGTLC1, CYP4B1, ISM2, RUMY2, AQP1, ODAPH, H2AC17, ZNF695, RS1, CD300LG, KCNA7, DPYSL5, CTSH, PCDHGC4, IGF2BP1, H2BC13, NOTUM, POLQ, H2AC21, PLA2G10, NCAPG, CAMKV, FSIP2, PCSK2, CHIA, MEP1A, NKX2-5, DPF1, CACNA1E, SCTR, DEPDC1, CNTNAP2, SERPIND1, MELK, GABRQ, TAS2R30, ZFHX4, FAM163A, ELAVL2, BRCA1, H2BC18, TAS2R13, BUB1, KCNV2, H3C4, C1QL1, NNAT, PPM1E, ADAM21, FABP3, CENPE, RNF113B, KRT79, CLGN, TAS2R19, RAB3B, ANKRD36B, ALDOB, CDCA5, SLC6A15, ELOA2, ESPL1, GDPD2, CENPI, TMPRSS15, H1-4, H3C11, AHSG, NDST3, PRG4, LDHAL6A, KCNH7, CEACAM8, ALX1, TM4SF4, CPA6, TMEFF1, KIF15, DPYS, MKX, MCM10, H3C2, CADM2, ABCG8, WFDC12, RAD54L, ACRV1, H3C1, OR4C6, TTN, FGF23, CHIT1, CRYBA2, ELOVL4, H2BC14, CDH18, LINGO2, ZIC2, NCR3LG1, POU4F1, GCNT7, KIF11, IGF2BP3, RASGEF1C, GFY, NEIL3, GKN2, ANKRD20A1, UHRF1, SV2A, ORM2, H2AC4, TICRR, KCNK2, AGXT, SLPI, ACSM6, NLGN4X, GTSE1, UGT2B15, APOB, DSCAM, ORC1, FAM111B, PATE4, CHRNB2, STC2, H4C2, CCNE2, MUCL3, TDRD12, PGC, PATE2, DDIAS, BTBD18, LVRN, RCOR2, SLC12A1, CHEK1, LBP, TEX101, UCN2, CDH7, PLET1, TTK, PEX5L, SFTPD, MS4A15, TOP2A, FAM217A, C4orf54, TESMIN, H2AC12, ACTL6B, FGF5, TF, PCDHA1, MEIOB, KCNJ6, LAMA1, H1-3, SPINT4, HRNR, TRIM63, H4C1, XKR5, XRCC2, RIPPLY3, IL12RB2, POMK, KCNJ13, SHOX2, POU5F2, MEI4, NPBWR1, TLCD3B, RPE65, LHX1, ZNF730, SGO1, MEIOC, SCGB3A2, TMEM252, H4C16, TAS2R31, EDN3, SERPINB4, RSPO3, ZNF460, INSYN2B, SLC35D3, CCNE1, KCNJ4, CPM, SEZ6, CDC6, TAS2R43, INA, H2AC20, CHRNG, ZBTB8B, HOXA1, HJURP, INHBE, MS4A18, CA4, LRRC14B, FOXD1, ANKRD18B, ZACN, GK3, CKAP2L, IGSF23, SOX11, EPGN, NUDT11, DLGAP5, SACK1B, SIM1, LEP, ALDH3A1, APOA2, POU4F3, MYO18B, FLG2, CNMD, GRIA4, SPMAP2, SBSN, SUMO4, FBXO43, GINS4, KCTD4, GRAMD1B, SHISA7, LRTM3, HASPIN, BUB1B, WDR62, ZNF724, HOXA11, CLDN9, ARHGAP11A, MAFA, HOXD10, SLC6A17, CCK, H2BC3, STXBP5L, ACP7, OTOG, STC1, FAM3D, H2BC11, H3C3, PLA2G2A, ZNF492, ADH7, VSIG2, GNG4, H2AC13, MAGEB17, FOXL2NB, FOXD3, CACNG8, AGER, STMN2, CEND1, CLSPN, LHX2, MAGEC2, MKI67, EREG, GBX2, ERVW-1

Column: Table1.XLSX-Sheet1-m7G-related_genes
Caption: Click here for additional data file
Genes (29): EIF4A1, LSM1, NUDT3, METTL1, EIF4E, IFIT5, DCP2, EIF4E1B, EIF3D, NUDT4B, NCBP3, EIF4G3, WDR4, NUDT10, SNUPN, NUDT11, NSUN2, NCBP2, NCBP1, LARP1, AGO2, NUDT4, EIF4E3, DCPS, NCBP2L, EIF4E2, GEMIN5, CYFIP1, NUDT16
